Paper: PMC11282638
Gene lists read by software from the paper's tables and supplementary files (Rummagene). Names were converted to human gene symbols, whatever the organism studied; row order is not kept.

Column: 40164_2024_Article_542.nxml-Table_3-Target
Genes (17): ADGRE2, BSG, CD22, CD33, CD38, CD4, CD5, CD7, CD70, CLEC12A, FLT3, GPRC5D, IL3RA, KLRK1, SDC1, SLAMF7, TNFSF13B
